Source: Rummagene, which extracts columns of genes from supplementary tables. Genes are given as human symbols even where the study used another organism, and not in the table's order.

Genes (5): CCL2, CCL4, CSF2, IFNG, TNF
Column: mmc1.pdf-0-IL17A

Paper: PMC10867646
